Source: Rummagene, which extracts columns of genes from supplementary tables. Genes are given as human symbols even where the study used another organism, and not in the table's order.

Genes (19): AMER1 APC ARID1A ATM BRAF CTNNB1 FBXW7 GNAS HNF1A KMT2D KRAS MSH6 NRAS PIK3CA PTCH1 PTEN RNF43 SMAD4 TP53
Column: v1.xml-Table_1-Gene

Genes (9): APC ARID1A BRAF GNAS KRAS PIK3CA RNF43 SMAD4 TP53
Column: v1.xml-Table_2-Gene

Paper: PMC6886223
